Paper: PMC5589831
Gene lists read by software from the paper's tables and supplementary files (Rummagene). Names were converted to human gene symbols, whatever the organism studied; row order is not kept.

Column: 41598_2017_11495_MOESM2_ESM.xls-Supplementary_Table_S4-Unnamed_24
Caption: Supplementary material 1
Genes (5): AGA, MPG, SERPINA1, TNR, ATM
